Paper: PMC9772302
Source: Rummagene, which extracts columns of genes from supplementary tables. Genes are given as human symbols even where the study used another organism, and not in the table's order.

Column: 41419_2022_5510_MOESM2_ESM.xlsx-Sheet1-ABCF1
Caption: input directly into the nCounter platform (NanoString Technologies, Seattle, WA) for the hybridization reaction [**1**]  Supplemental Table 1
Genes (49): ADM, ADORA2A, AKT1, ANGPT2, ARG1, ATM, AXL, BCL2, BIRC5, BLK, BLM, BRCA1, BRCA2, BRIP1, BTLA, C1QA, C1QB, CCL13, CCL18, CCL2, CCL20, CCL21, CCL22, CCL4, CCL5, CCL7, CCND1, CCR2, CCR4, CCR5, CD14, CD163, CD19, CD1C, CD2, CD209, CD244, CD247, CD27, CD274, CD276, CD28, CD38, CD3D, CD3E, CD3G, CD4, CD40, CD40LG

Column: 41419_2022_5510_MOESM2_ESM.xlsx-Sheet1-CD44
Caption: input directly into the nCounter platform (NanoString Technologies, Seattle, WA) for the hybridization reaction [**1**]  Supplemental Table 1
Genes (49): CD47, CD48, CD6, CD68, CD69, CD70, CD74, CD79A, CD79B, CD80, CD84, CD86, CD8A, CD8B, CDKN2A, CEACAM3, CMKLR1, CPA3, CSF1R, CSF2, CSF2RB, CSF3R, CTAG1B, CTLA4, CTSS, CTSW, CX3CL1, CX3CR1, CXCL1, CXCL10, CXCL11, CXCL12, CXCL13, CXCL5, CXCL8, CXCL9, CXCR2, CXCR3, CXCR4, CXCR6, CYBB, DLL4, EGFR, EIF2AK2, ENTPD1, EOMES, FAS, FASLG, FCAR

Column: 41419_2022_5510_MOESM2_ESM.xlsx-Sheet1-FCGR1A
Caption: input directly into the nCounter platform (NanoString Technologies, Seattle, WA) for the hybridization reaction [**1**]  Supplemental Table 1
Genes (49): FCGR2B, FCRL2, FGF13, FOXP3, FPR1, FUT4, G6PD, GBP1, GNLY, GUSB, GZMA, GZMB, GZMH, GZMK, HAVCR2, HDC, HERC6, HIF1A, HLA-DMA, HLA-DMB, HLA-DOA, HLA-DOB, HLA-DPA1, HLA-DQA2, HLA-DRA, HSD11B1, ICAM1, ICOS, ICOSLG, IDO1, IFI27, IFI35, IFI6, IFIH1, IFIT1, IFIT2, IFIT3, IFITM1, IFITM2, IFNG, IL10, IL10RA, IL12RB2, IL15, IL17A, IL18, IL1A, IL1B, IL2

Column: 41419_2022_5510_MOESM2_ESM.xlsx-Sheet1-IL21R
Caption: input directly into the nCounter platform (NanoString Technologies, Seattle, WA) for the hybridization reaction [**1**]  Supplemental Table 1
Genes (49): IL2RA, IL2RB, IL2RG, IL4, IL6, IL7R, IRF1, IRF4, IRF9, ISG15, ITGA1, ITGAE, ITGAL, ITGAM, ITGAX, ITGB2, KIR2DL3, KIR3DL1, KIR3DL2, KLRB1, KLRD1, KLRK1, LAG3, LCK, LILRB2, LY9, LYZ, MAGEA1, MAGEA12, MAGEA4, MAGEC2, MELK, MKI67, MLANA, MLH1, MMP9, MRC1, MS4A1, MS4A2, MS4A4A, MSH2, MSH6, MTOR, MX1, MYC, NBN, NCAM1, NCR1, NECTIN2

Column: 41419_2022_5510_MOESM2_ESM.xlsx-Sheet1-NFKBIA
Caption: input directly into the nCounter platform (NanoString Technologies, Seattle, WA) for the hybridization reaction [**1**]  Supplemental Table 1
Genes (49): NKG7, NOS2, NT5E, OAS1, OAS2, OAS3, PDCD1, PDCD1LG2, PDGFA, PDGFB, PECAM1, PIK3CA, PIK3CD, PMS2, PNOC, POLR2A, PRF1, PSMB10, PSMB9, PTEN, PTGER4, PTGS2, PTPN11, PTPRC, PVR, RAD51, RB1, RORC, RUNX3, S100A12, S100A8, S100A9, SDHA, SELL, SH2D1A, SIGLEC5, SLAMF7, SNAI1, SPIB, STAT1, STAT3, STAT4, TAP1, TBP, TBX21, TCL1A, TDO2, TFRC, TGFB1

Column: 41419_2022_5510_MOESM2_ESM.xlsx-Sheet1-TIE1
Caption: input directly into the nCounter platform (NanoString Technologies, Seattle, WA) for the hybridization reaction [**1**]  Supplemental Table 1
Genes (38): CXCL2, FCGR3B, GZMM, HLA-DQA1, HLA-DRB1, HLA-E, OAZ1, PF4, PRR5, STK11IP, TBC1D10B, TIGIT, TLR3, TLR7, TLR8, TLR9, TNF, TNFRSF14, TNFRSF17, TNFRSF18, TNFRSF1A, TNFRSF1B, TNFRSF4, TNFRSF9, TNFSF10, TNFSF13B, TNFSF18, TNFSF4, TNFSF9, TPSAB1, TRAT1, TWIST1, UBB, VCAM1, VEGFA, VTCN1, ZAP70, ZEB1
